Paper: PMC12340515
Gene lists read by software from the paper's tables and supplementary files (Rummagene). Names were converted to human gene symbols, whatever the organism studied; row order is not kept.

Column: main.nxml-Table_3-Gene_Symbol
Genes (64): IER3, HBEGF, CHIT1, SLCO4A1, ATF3, USP9Y, CCL19, NR4A1, CD163, ICAM4, FOSB, CD79A, ZC3H12A, FGG, PLA2G7, MMP9, AZGP1, EGR2, TMEM100, BCHE, SLAMF7, PLA2G1B, NR4A3, ADRA1A, WIF1, PCSK2, GPR174, PTGS2, CHI3L2, PPP1R3C, SPARCL1, RPS4Y1, AOX1, FCRLA, EGR1, DAPL1, ANPEP, CXCL2, TYRP1, NR4A2, HIF3A, JUNB, FOS, SPP1, NTM, ITGA10, COMP, SLITRK6, KRT4, VCAM1, ST6GALNAC3, DUSP2, TRIB1, IL6, SOCS3, NFKBIZ, EGR3, IL1B, POSTN, CXCL13, DDIT4, PLN, SOSTDC1, GRM8

Column: main.nxml-Table_4-Gene_symbol
Genes (6): CD79A, SLITRK6, GRM8, CCL19, FCRLA, KRT4

Column: mmc1.xlsx-GSE27597-Supplementary_Table_S1_DEGs_in_GSE27597
Genes (100): ICAM4, IGK, HCAR2, GOLGA8A, TRIB1, CXCL11, CCL2, ACOXL, PTGS2, CHIT1, RSPO2, ELF5, HAS2, ANOS1, AMPD1, HCAR3, FGF7, CCL19, FRAS1, TSPAN11, MALL, GBP1, EGR3, SHISA2, CFTR, IRF1, NTM, JCHAIN, FOS, PLPPR1, DCC, CX3CR1, TNFSF15, RGS16, CCL8, GPR174, NR4A3, INHBA, ADGRF1, SFTPD, TMEM255A, CHI3L2, FOXD4L3, SELE, CD1C, GEM, VCAM1, CD200, PIEZO2, HBEGF, CYSLTR1, ICOS, BMP3, SPTLC3, CXCL10, EGR2, JUNB, CABLES1, AGBL1, HLA-DOB, APLNR, GPD1, EGR1, HP, HHIP, WIF1, MYH10, DCSTAMP, EDNRA, LY86, ITGB6, NR4A1, CXCL2, NR4A2, CD83, SLC18A2, OLR1, ENTREP1, ATF3, RTKN2, AZGP1, CEACAM5, AQP3, ICAM1, BMP1, CEMIP, MSLN, CD79A, FABP4, IER3, C8B, RASGRP3, CTSW, GBP4, ARL17A, SLC19A3, FOSB, SLAMF7, ROS1, HSD17B6

Column: mmc1.xlsx-GSE27597-Unnamed_3
Genes (182): SMAP2, CLEC4E, IL18R1, LILRB3, DDX3Y, DDIT4, ALKAL2, ANGPTL1, ANO2, VCAN, DUOX1, RNASE2, BPI, SERPINA3, FPR1, EDNRB, VIPR1, AFF3, GALNT18, H4C4, SRPX, TSC22D3, CYP4F3, CXCR2, FPR2, ARG1, APOD, S100A8, F13A1, PRODH, CRISP3, ATAD2, SLC16A12, PKHD1L1, VNN1, TMOD1, FNBP1L, PIP, SIGLEC10, AOX1, FAM107A, ARRDC2, TTN, KCNMB4, SLC1A3, GPX3, CRISPLD2, PCSK2, MPO, VCL, PREX1, AQP9, ZFY, RIDA, STARD8, PDK4, ITGA10, APOLD1, ADAMTS15, CEACAM8, ST6GALNAC3, TIMP4, FLT1, JADE1, C6, VNN2, PRX, TCN1, CD163, CCDC141, PSAT1, SERPINE1, FLT3, GCA, PLA2G2A, H3C3, ADGRG3, TUBB1, ACVRL1, IL33R, IFNGR1, SLCO4A1, ANPEP, RPS4Y1, MS4A4A, LAMA2, ADGRL4, H3C2, PPP1R3C, ADIPOR2, RNASE6, PADI4, SPARCL1, APCDD1, EDN1, ADORA3, SCN7A, S100A12, MAOA, LAMB1, RPGR, GALNT15, PNMT, HMGB2, ADRA1A, ZNF331, VWF, PRKAR2B, AGTR1, TAMALIN, MMP8, TGFBR3, FMO5, BNIP3, RNASE3, CHRM2, ZNF208, USP9Y, CLEC4D, FKBP5, GLT1D1, TMEM204, MT1M, FZD4, SULT1B1, MAP1B, PLAT, SLCO2A1, TMEM100, SH3PXD2B, SAA1, DOCK9, MT1X, PDGFB, IL18RAP, GFOD1, FGR, IRAK3, F8, ZBTB16, CEACAM4, CD109, RGS18, MAMDC2, SEC14L1, RPS6KA2, BTNL9, AKR1C1, KLF9, PLN, S100A9, NEDD4, PPBP, IGFBP3, ITGB3, DNAH5, CCL18, GSTT1, SMAD6, TINAGL1, TMTC1, IL4R, KLF15, MERTK, PIK3R3, RGN, MT1A, UTY, CLEC1B, MGAM, OPHN1, PIK3R1, TBC1D8, EIF1AY, DGKG, PPFIBP1, ADGRL2, ERRFI1, HIF3A, DEFA4, IL1R2, MTHFD2

Column: mmc1.xlsx-GSE38974-Supplementary_Table_S2_DEGs_in_GSE38974
Genes (178): OLIG3, MRTO4, LMNB1, HMOX1, TNFSF14, CCL20, PFDN6, IGSF6, JUNB, CHI3L1, ADAMTS4, LILRB2, ANXA6, ANO8, HNRNPAB, SLC52A2, RGS1, CH25H, MXD1, DOHH, CSRNP1, HIF1A, ZNF117, IQGAP2, JMJD6, APOBEC3C, CIMIP2B, DLST, PIM1, DNAJC5, EIF1B, STC2, LAD1, BCL2A1, ATM, RAB13, XAGE1B, ZNF728, CXCL8, C1orf105, CCDC137, RNF214, TNFRSF6B, STK10, S100A8, PLEKHG4, UPF1, GDE1, ZNF426, ZSCAN10, CCL19, ZNF675, SGPP2, MT1M, ARL4C, OPN1LW, PMAIP1, SLC6A19, TAF5L, NTM, RND1, SLC7A8, DNAJC7, URB2, S100A12, PPIB, PRPF19, PALM3, WLS, BAX, ITPKC, TNFRSF1A, IFT20, LIMK1, RNF145, LILRB1, ACSL5, CHST2, ALAS2, NBPF20, CHI3L2, CD70, GLT1D1, ANKRD22, RAB20, PLA2G2A, RGL4, CUL2, SEPTIN14, CMIP, TRIM66, NFKBIZ, ERF, ZC3H12A, SOCS3, NPM3, PF4, KRT7, NR4A2, POLR2C, ASPHD1, GFPT2, GDF15, CACNA1E, STK32C, PTPRE, IL1R2, PADI3, FKBP10, LMNB2, SLC25A22, APAF1, TMEM120B, PLA2G7, TEP1, ITGB2, SLCO4A1, MAB21L4, SRGN, CTSS, SLC39A7, OSM, TMT1A, CPT2, PTPN1, CDH3, SPP1, TMEM201, PDAP1, C18orf32, SERTAD1, HNRNPA0, H2AX, TMED9, S100A9, MBD4, MT1F, SOD2, SLX4IP, UNK, RFWD3, NPHP4, NEUROG1, RRP12, NUAK2, IL6, RBM27, SNAI1, CLEC4E, USP36, ARHGAP26, DUSP2, CDC42EP2, AKIRIN1, MAPKAPK3, CDKN1A, HIRA, MMP9, MED18, MAGOH, PHF5A, EFCAB3, RNF125, HK3, CHMP4B, PHLDA2, APOBEC3A, QTRT1, COX5A, PRRG4, ZNF264, ZNF91, IL1B, FUS, ZNF652, MSC, PLAAT5, IER3

Column: mmc1.xlsx-GSE38974-Unnamed_3
Genes (200): FIBIN, ZFP62, LRRC36, MMP14, MYO15B, AGER, H2AC4, DNASE1L3, ANXA5, GNG13, SMAD7, ITGA7, MYH11, ANKRD35, GBP6, COL4A1, RSPH10B, ACAN, BCHE, RANBP6, SPSB2, CASQ2, SMOC2, CD86, FILIP1L, ZNF572, CFAP100, WFDC1, LMOD1, L1TD1, MYH2, CYP3A4, EFHB, LRRC45, PLA2G1B, TMEM178A, SSPN, HSPB3, SLIT2, NPNT, PHF1, CES1, ADH1C, BRINP3, SLITRK3, LRRC2, ADGRB3, CREB3L4, ZBED2, SVIL, TIMP3, SHANK3, F8A1, CACNA1H, ASPN, TBC1D9, SGCE, GDF10, GPM6A, KRT4, CHN1, DDC, PPP6R1, ACTG2, PPP1R14A, ENPP2, CABP7, AMOTL2, DES, SMG7, C1QTNF5, LRIG1, DDR2, LTC4S, PABPC4L, HMGN5, MAOB, PPP1R3C, RAB23, R3HCC1L, FGFBP2, SH3GL3, KIT, SLC18B1, PHLDA3, TDRD10, PLN, TMEM74B, DKK3, OGN, GRM8, CLU, MFAP4, ZACN, PI16, ST6GALNAC5, MYRIP, EGFL7, ACTBL2, CBY1, MYB, EPHB3, HCRT, SCN4B, TCEAL4, FAT4, SOSTDC1, NTF3, SLITRK6, ST6GALNAC3, MYOC, GABRE, SMARCAD1, LTK, NKX2-8, MAP4K3, CHST6, RAP1GAP, CYP3A7, ANKMY2, LTBP2, CNN1, GSN, MS4A2, LTBP4, HOXA2, ATP1B2, VPS18, GABBR1, SPEG, PLEKHH3, OMD, DRC10, DUSP15, ATP1A2, NBPF14, FAM162B, IL33, TUFM, KCNA5, ITLN2, COLGALT2, PCOLCE2, C1QTNF7, CBX6, MCAM, ACTA2, FOLR1, ABCG2, RERG, INMT, HSPB7, GAS1, GNA11, PRDM6, PLVAP, HSPA2, COL21A1, ACTN3, H4C2, ZNF280D, EFCC1, ALG6, PRRT2, NR2F2, NPTN, AGBL1, MNT, RCAN2, SFTPA1, DYNC1H1, GPC3, OLFML3, TBC1D31, HMBOX1, CIAO2B, SPARCL1, ADIRF, KPNA6, CPA3, CCN2, MYOZ1, RGS22, RGS5, AADAC, PCDH18, DACT3, MAP2K2, FSTL1, LMCD1, TYRP1, PCNP, CGB1, LIMS2, PTPRD, MEGF6, FHL1, CCDC3, SETBP1, TRAM1

Column: mmc1.xlsx-GSE47460-Supplementary_Table_S3_DEGs_in_GSE47460
Genes (15): MMP1, COMP, BNC1, CRH, IL13RA2, ITLN1, FCRLA, CXCL13, HOXC9, FGG, SPP1, CHRDL2, CEACAM8, CLC, WT1

Column: mmc1.xlsx-GSE47460-Unnamed_3
Genes (5): SYT13, GRM8, FREM3, SOSTDC1, HAPLN1

Column: mmc1.xlsx-GSE76925-Supplementary_Table_S4_DEGs_in_GSE76925
Genes (38): XAGE1A, HTR2B, SLC1A3, TNFRSF13B, SRPX2, FGG, MMP9, DPYS, ADAMDEC1, CORIN, TIMP4, SCRG1, TSPAN10, VPREB3, MMP11, CBLN4, SPP1, CD19, CHRNA1, SH3PXD2B, TRAF3IP3, PLA2G7, CCL19, POU2AF1, HS3ST2, COL10A1, FCRLA, CIART, BHLHE22, BLK, DAPL1, CLECL1, TNFRSF17, TM4SF19, SELL, CXCL13, CHIT1, COMP

Column: mmc1.xlsx-GSE239897-Supplementary_Table_S5_DEGs_in_GSE239897
Genes (106): ATF3, C11orf96, ABO, EGR1, HBA2, DUSP2, IGLL5, KLF10, CD79A, IDO1, EGR2, PTGS2, SLC25A6, PLD4, AGTR2, G0S2, CXCL3, CXCL1, HBB, NFKBIZ, HBA1, CXCL5, CCL5, MZB1, TNFAIP3, CD48, RRAD, AHSP, NR4A3, NNMT, C4BPA, HEMGN, C2CD4B, SEPTIN1, NR4A2, SERPIND1, RHOH, CD8A, CXCL8, AZGP1, OR52H1, BTG2, HMGCS2, GPR15, ZNF683, CD69, OR51I1, FOS, HLA-DQA1, CCL4L2, IL1B, BHLHE40, H4C11, WIF1, DUSP5, DNASE1L3, EGR3, ST8SIA6, DAPL1, ITGBL1, CCL3, CSF3, TRIB1, GPR174, JCHAIN, HBEGF, SLAMF7, FCMR, CCN1, MFAP4, FCER1A, OR51B5, SOCS3, TENT5C, ENPEP, IFNG, PEMT, ZC3H12A, NR4A1, IL6, CD3D, CD5, EYA4, CD3G, ELF3, CELA2B, SOCS2, H4C12, HBD, VCAM1, KLRB1, FOSB, IER3, ICAM4, CXCL12, ZFP36, RARRES2, GADD45B, JUNB, CCN2, CHIT1, ZNF626, CD3E, KLRK1, CXCL2, GPR183

Column: mmc1.xlsx-GSE239897-Unnamed_3
Genes (47): POMZP3, AKR1C3, VSIG4, CTSE, GLDN, POSTN, P2RY1, KRT4, ADRA1A, HIF3A, IL3RA, FXYD4, PRSS21, AJAP1, MS4A14, AOX1, C1QC, NUDT14, PRR15L, HSD17B14, DEFB4A, ZNF589, PRAM1, CRLF1, MARCO, C1QB, ANPEP, RPS4Y1, ALOX15B, PSMD5, CD163, SLC11A1, DUOXA1, ITGA10, SLC7A7, DCSTAMP, SLAMF8, KDM5D, DDIT4, TMEM100, TP53I3, USP9Y, PCSK2, PLA2G1B, HMOX1, PNPLA3, SLCO4A1
